Paper: PMC5910432
Gene lists read by software from the paper's tables and supplementary files (Rummagene). Names were converted to human gene symbols, whatever the organism studied; row order is not kept.

Column: 41598_2018_Article_24781.nxml--Gene_symbol
Caption: to determine RNA quantity and integrity. Rat and human FF samples showed clearly distinguishable **1**  Details on qPCR primersGapdhreverse (5′ end)forward (3′ end)reverse (3′ end)Pgk1ActbGfapAtrnreverseMbpMagCx3cr1GAPDHG6PDSDHAACTBPGK1CASP1IL1R1AIF1IL18TLR3HMBSCX3CR1ITGAM
Genes (13): IL18, CASP1, AIF1, SDHA, ITGAM, G6PD, GAPDH, HMBS, PGK1, TLR3, CX3CR1, ACTB, IL1R1
